Paper: PMC6365111
Gene lists read by software from the paper's tables and supplementary files (Rummagene). Names were converted to human gene symbols, whatever the organism studied; row order is not kept.

Column: aau7220_Table_S2.xlsx-Supplementary_Table_2a-Unnamed_2; aau7220_Table_S2.xlsx-Supplementary_Table_2b-Unnamed_2; aau7220_Table_S3.xlsx-Supplementary_Table_3a-Unnamed_2; aau7220_Table_S3.xlsx-Supplementary_Table_3b-Unnamed_2
Caption: http://advances.sciencemag.org/cgi/content/full/5/2/eaau7220/DC1
Genes (544): CEP112, FAN1, KIF21B, CFAP58, RPL37A, BTNL8, IL18RAP, TBC1D32, PCNX1, PROS1, DNM2, CNNM4, ABCA13, SYNE1, VASN, CEP295, F9, NEO1, DKKL1, MAPKAPK5, CHD5, C1QA, LRSAM1, ARFGAP2, IL2, PDS5A, GOLGA4, SAA1, SERPINA6, ITIH5, GPS1, MAPK7, CCDC30, RANBP2, LRP6, HBD, AMBP, B3GNT9, C9, SIPA1L3, RERGL, SPTBN5, EPRS1, IGFALS, PLCB1, PCDHB15, SYTL2, DAPK1, SERPING1, PON1, VIM, IGLL5, CDC42EP4, ABL1, SAA4, TYK2, HECTD4, CCDC185, F13A1, DMXL1, SERPINA3, CRHR1, CNTRL, ITIH3, AGT, NBEA, F5, KRT18, ACVRL1, LPA, RBP4, LATS2, LAMA1, PLEC, CFHR1, C4BPA, VCAM1, KPNA7, CENPE, TIA1, NDUFAF6, CPB2, UPF1, CEP250, LCAT, HECTD3, CRISP3, APOC4, KRT2, CEP135, ADGB, CP, OR4D9, CFH, SLC25A14, JAK1, TTC7B, NEK9, HACE1, SYMPK, CBY2, SCN2A, MASP1, MST1, MAP2, C4BPB, NEUROG2, C1RL, FUT8, KIF16B, C8B, BTD, ECM1, HLTF, CHD3, EYS, ANK3, ST18, GOLGA2, MYT1L, DNAH8, ZC3H13, CCDC73, GPSM2, LAMA3, EIF5B, TRRAP, SERPINF1, MUC2, BAZ2B, PIBF1, DEFA1, AFM, CPN2, TSLP, SMC4, MYO9A, CADPS2, LGALS3BP, KRT222, TET1, LUM, A1BG, JAK2, CLU, HPX, RABEP1, DOCK5, APBB3, DHX32, FGA, DMD, NRAP, APP, OR8G5, ADGRF4, CROCC, FMN2, LOXHD1, SLF2, APOM, TRPC1, PTPN13, ACADVL, SNX15, C1QB, MUC12, FETUB, CARMIL2, HGFAC, UACA, N4BP2, GCC2, PPFIBP2, ICE2, EFHC2, ACTB, PZP, PRDX2, CDH5, STXBP5L, ORM2, PIEZO2, PLXND1, CFHR3, BDNF, SCYL2, PMFBP1, DZIP3, ATP6V0A2, CUX1, TTR, ACCSL, CFHR2, PCNT, TBC1D9, NAV1, HABP2, SPHKAP, BPTF, ANKRD36B, HPS5, SHBG, IVL, SORBS1, MAT1A, NEK3, C1QC, HAUS3, AZGP1, KTN1, HP, HRNR, NUP214, NCAM1, MYH7B, CPLANE1, PRSS1, KIF15, BRWD3, APOL1, FYTTD1, DNM3, SYNE2, CD5L, GMFG, NCOR2, CFI, SPTBN1, FAM186A, KRT9, F10, ALB, CDKL2, ABHD10, TMF1, IGFBP3, KLKB1, C4A, CNGB3, BIRC6, LRP2, LRRN1, CWF19L2, SNCA, RB1CC1, RELA, SRRM1, RIMS3, RARA, ANPEP, MYOM3, CFB, ATRN, ASPM, TPR, HEATR3, F12, PPBP, C7, KANSL1, ELMOD2, PCLO, CLEC3B, APOF, PI4KA, VWF, THBS3, INTS3, VPS13C, GOLGA3, SAA2, CST3, C1S, TRIM65, RPAP3, NEK1, RAB3GAP2, WASHC5, RNF20, FGG, LRTM3, SERPINA10, MYBBP1A, MAP4, RALGAPA2, RC3H1, ROCK2, HMBOX1, IGF2, TBX18, TLN1, MASP2, RCOR3, F11, SERPINA4, SMC3, EFEMP1, SETD3, SLBP, EDF1, ITIH4, KIAA0753, VPS33B, RNF213, TARBP1, NPY2R, KRT20, SHANK1, CDH13, MAP1B, F2, IL17RA, PRG4, R3HDM2, TDRD1, UBA6, HPR, SPP2, DTX3L, ZFC3H1, TMPRSS11A, VEZT, CFAP43, REST, C8G, PARP4, VTN, TRIP11, MDN1, C6, CGNL1, FHAD1, TRAK1, APMAP, TDRD15, SERPINA1, C3, LRP5, DKK3, GPLD1, KRT36, MICALL2, SYCP1, TXLNG, CFP, KIF20B, FBLN1, RPS6KA3, PLD2, HYDIN, AHNAK2, MOCOS, DNAH10, DNA2, TIAM2, SND1, THBS1, APBA2, SELENOP, GC, CCDC149, APOA1, MTFMT, TSHZ3, MACF1, F13B, CDK1, OR52I2, GSE1, NSRP1, EIF2AK2, SYT16, NEFL, APCS, NIN, C2, TPM3, FCGR3B, TF, IL10RA, CFHR5, CCDC39, TBC1D16, SERPINC1, REV3L, DNAH9, KRT1, JCHAIN, GSN, B2M, ZZEF1, LRP1B, ECPAS, ZNF106, NEFM, RPL7, TIGD1, CEP85, ALMS1, MAPK9, DYNC1H1, APOH, PON3, MAP3K7, HOXC13, AKAP9, FN1, DSP, PLG, CEP89, EFHD2, C8A, PROC, HBA1, ULK2, GK, NRGN, MAPT, LRP12, LBP, TMEM131, IL3, NPY5R, SETDB1, SERPINA7, FSIP2, SIPA1L1, QSOX1, MYO5B, KRT8, SNRPB2, RRAGA, DNAH14, DENND3, LUZP2, HRG, EPB41, PGLYRP2, HOXD3, MYCBP2, BOD1L1, FGB, LRP1, CENPQ, LRG1, FAM81A, OBSCN, CCT3, KRT10, CD14, SCN7A, CRTAC1, SERPINA5, VIPAS39, APOA4, ZNF454, SIGLEC16, C5, APOC3, CPN1, ORM1, SNAP25, POLQ, ABCA6, LTF, HCN2, CEP290, PELP1, KRT13, PGAM2, ODF2L, B3GALT2, MRPS28, SLC16A10, UBR1, CD163, SERPINF2, DST, RFC4, PLCB2, FCN3, TRIL, STIM1, POM121L2, PCDHA3, JMJD1C, ITIH2, C4B, TPM4, AKAP6, ZNF23, MFN1, COMP, BLOC1S6, CENPF, CA5A, IL13RA1, APOD, STXBP3, GCSAM, C1R, STX11, CSDE1, FCN2, IL10, AHSG, APOE, AHNAK, PLCL1, APOB, IL1RAP, ITIH1, CNDP1, FARSB, CHIT1, ZNF93, BAIAP2, RRBP1, TTN, KIF4B, CFAP74, GPX3, BLTP2, TNXB, GFAP, KNG1, RIMS2, SERPIND1, APOA2, IGL, A2M, CFD, HBB, ASH1L, NEB, CD44, AKNA, THG1L, DNAH12, GOLGB1, EPPK1, STAB2, SENP5

Column: aau7220.nxml--Protein_groupdescription
Caption: groups being strongly associated with Aβ status with medium-to-large effect sizes (Tables 3 and **4**)  GLM-adjusted protein groups significantly associated with Aβ SUVR in all subjects stratified by Aβ+/− classification after Benjamini-Hochberg multiple testing corrections.Protein groups were also associated with Aβ SUVR with an adjustment for APOE genotype. All protein groups that are nominally associated with Aβ (P > 0.05) are shown in table S2 (A and B)Mean differenceAβ A4 proteinNGN2NfLAPBB3RESTGPSM2SPP2DNAH10(axonemal)
Genes (6): APBB3, SPP2, NEUROG2, GPSM2, DNAH10, REST

Column: aau7220.nxml--Unnamed_2
Genes (7): RPS6KA3, FHAD1, NEUROG2, GPSM2, DNAH10, REST, APOE
